Gene lists read by software from the paper's tables and supplementary files (Rummagene). Names were converted to human gene symbols, whatever the organism studied; row order is not kept.

Genes (970): FMN1, PLEKHG3, ADAM18, WHRN, ZNF484, STON2, AGPAT4, EXOC6B, RIOK1, ROS1, HOXA3, KCNMA1, SFMBT2, SLC37A3, RTL4, MRPL14, RIPOR2, FAM178B, STARD8, FAM110D, PAX6, TNFRSF13B, MEIS2, HERC6, TBC1D1, GALNT11, MUSTN1, BMPR1B, PLCB4, ABHD6, ADAMTSL3, MALRD1, POLR3B, PDZRN4, GFRA3, MORC2, CLNK, HDAC8, BLCAP, GLIS3, DAAM1, SUMO1, SORCS1, DST, RGS9, SPON1, LRP8, HPSE2, MEGF6, COMMD1, PKNOX2, VPS35L, ZCCHC24, GREB1L, MADD, ACSL5, PITPNA, DPF3, HOXA6, RGS12, TMEM154, FLRT1, XKR4, XYLT1, SLC18A2, DZANK1, SLIT3, RASA3, SALL2, SSBP3, SLX4IP, KCNIP4, MAN1C1, SULF2, STOX2, DGLUCY, HS6ST2, UBE4B, SRGAP3, E2F3, DAPK2, SV2B, CASZ1, CRACDL, CTNNBL1, TXNDC11, LAMC2, NRK, SOX6, CPA2, CDH4, GPR20, DOCK2, WNT7A, ANKRD6, ABCC3, SHISA6, PRICKLE2, TNR, LEPR, KLHL6, FSHR, NPAS3, FAT3, ZNF438, GALNT13, CCSER1, AKR1C8, MYH11, CAPZB, QRFPR, LARGE1, TBC1D2B, HTR1F, FHIT, TANC1, NEDD4L, CDK6, CSMD1, TCAIM, ADAMTS18, SMOC1, RGS7, CCDC91, BAIAP2, GHR, PDE10A, RNF152, TTC7B, ABLIM2, ARID3B, SLIT2, EPHB2, USP54, DOT1L, ZNRF3, ARFIP1, LRIG3, ANTXR2, FGF6, ANOS1, ST8SIA6, MAML3, BPTF, RAP1GAP2, TAFA1, KALRN, KLHL26, DMRT1, ZHX3, PRKCA, KIAA0825, ATP8B4, RPTOR, NF1, CAMTA1, SH3TC2, RCN2, PLEKHA7, DNAJC24, FAM53B, PHLDB2, FTO, RBFOX3, ANKFN1, ZNF831, SPECC1, FBXO10, NOL4, SEMA3C, PRTG, C16orf96, DSCAML1, FHOD3, FCRL2, LAMC3, GABRB1, NFASC, MBIP, KCTD1, SERINC5, CDYL, SF3A1, MCTP2, COL4A6, GLT8D2, PIGU, APPL1, FMNL2, CACNA1S, XIAP, LRP2, CNOT10, COL27A1, PADI2, AFG1L, DLC1, EXOC6, AGBL1, ZNF101, RHPN2, CYP2W1, CUX1, PPP1R14C, CEMIP2, IGFN1, SFRP1, MICAL3, KLHL29, NEMP2, DOCK11, PRKCE, EHBP1L1, HOXB2, PLCXD2, COL25A1, HOOK2, ELP4, SH3PXD2A, DRC11, DLGAP1, TNFRSF8, ZNF143, RERE, MCU, GUCY2F, ADK, MOK, TBC1D22A, GABRG3, KCNH1, AGAP3, SORBS2, TENM4, FBXO41, ZFPM1, SOX5, FRMD5, TSPAN9, RPGRIP1L, TNFRSF19, PRKN, UVRAG, ERC2, ANKS1A, ADAM12, VAV2, KSR2, IRAG1, GALNT15, TEAD1, SLC39A14, USP3, KIRREL1, FRAS1, LIPG, COL18A1, LIMK2, EML6, POU6F2, SOAT2, ACKR2, EYA2, CSTPP1, SEL1L3, ITFG1, UPB1, ECM1, POU2F1, FAM120A, FBXW4, ADCK2, MGLL, CPNE2, PTPRD, FAM117A, ROBO1, CNTN1, IQGAP2, SRRM4, WWOX, C3orf52, SETBP1, MACROD2, CARMIL1, LRRFIP1, ZFHX3, DNPEP, ALDH1A2, TMTC4, AIFM3, LDLRAD3, A3GALT2, KIZ, LMX1A, PLCH1, WDR7, NTN3, ELL, NEBL, PCED1B, ZBTB20, TWIST2, LEKR1, AJUBA, SLC26A5, HUNK, C1orf210, SLC26A2, HOXC8, LAMB1, SEMA5A, ROR2, RBFOX1, SHB, VWF, MYO18B, TTLL11, FAF1, GMPR, FLT1, ECE1, SCD5, CYRIA, GALNTL6, NTM, ACBD3, LDLRAD4, CLYBL, GLUD1, RFX4, GUCY1A1, LMX1B, LIN28B, DOK5, NUP93, INPP5A, ABCA13, PDE4B, BSN, TMOD3, ADCYAP1R1, SLC1A7, PTPRA, PRDM16, CUX2, BCL2, GALNT9, ITPKB, DIDO1, EPHA5, YPEL2, PDIA5, DAB2IP, TTC28, TSHZ3, CRTC1, LYPD6B, PDGFD, CARD10, KCNJ13, LMLN, THSD7A, TMEM132C, PXK, COL9A1, KIF26B, HOXB9, TRDN, GNG7, CD6, AUTS2, COL4A2, GRID2, SSUH2, PTPRT, SPHKAP, WDR91, INPP4B, MAPKAPK3, NTRK2, CACNA1D, TMEM120B, CCDC83, MAGI1, CHST13, SLC25A26, ACBD6, BCAR3, NAV1, CELSR1, MLLT3, ENOX1, SPATA2, RAD51B, HOXD8, KDM8, MED27, GRHL2, MYO1D, DGKD, MT2A, TSC22D3, NKAIN1, SPOP, NFIC, ZBTB16, EFHC2, KIAA2012, SMG6, ZMIZ1, EML1, ALPK2, B3GALT5, CREB5, HERC1, KAZN, PAK6, MOSMO, CCBE1, DAB1, ACACA, GAL3ST2, GRHL3, UNC5D, BNC2, NHERF2, VANGL1, CD5, ATXN10, SLAMF1, FFAR4, WBP1L, PACRG, DISP1, UNC5C, KREMEN1, DTX4, SNX19, CACHD1, TMEM165, NHS, SPSB4, TACC1, COL28A1, FGD5, LHFPL2, SNX31, ADARB1, PAK3, CFAP20, RBM19, RNF220, CRTAP, ITPR3, NELL1, RADIL, PDE8B, ZDHHC17, MROH7, IL1R1, LMO3, STARD13, CFAP54, GLI3, SERPINA1, YEATS2, BOC, SMAD2, BMPER, UBASH3B, MPZL3, FRMD1, KCNQ1, KDM4B, MAP6, TBCEL, THADA, GIGYF2, SH3BP5, PSMB5, TMTC1, SPATA13, RARB, MYO3B, KATNAL1, ZC3H3, LCA5L, MEIS1, RDH10, RNF43, HIVEP3, SCML2, PON1, DSCAM, CEP162, MYLK, ATXN7, BAHCC1, EHF, TET3, R3HDM4, KMT2A, EPHB1, RFX2, SCUBE2, TP53BP2, HS3ST4, LMF1, KCNB2, ABCA4, ARL15, SPPL3, CD109, AKAP6, ARAP1, GSTCD, NRG3, FGGY, IQCE, ITLN2, JCAD, KCNK10, ESYT3, RELN, CSRNP3, FSTL4, HSD17B2, AK8, NPPA, MYOF, WNT7B, KCNT1, MIDEAS, HIGD1A, HADHA, HNF1B, S100P, TBX1, CNTNAP5, IGDCC3, CDK15, ZNF503, AFAP1L2, POC1A, NEDD9, TLE1, G6PC2, ST8SIA2, SNX29, MKNK1, DPYD, WFDC8, MPP7, ARHGAP24, SLC8A3, GREB1, BMPR2, COL17A1, ARK2C, CAMK2A, HIBADH, FLRT2, EBF2, CACNB2, TCF7L2, CEP250, TTLL3, TMEM132E, AMPH, VTI1A, TMEM8B, ITPR1, SLC14A2, ASAP1, CCDC191, SLIT1, SLC18A1, DLD, MALT1, SEMA3A, ARMH3, HYDIN, MRPS6, DSG4, ESRRG, PEX14, FAM168A, CNNM2, CTDSPL, TYW1, TCERG1L, PRSS23, PRLR, GATB, CAMKMT, RNLS, C1orf21, GPR157, CLDN14, KCNJ10, COL23A1, ERI3, TASOR2, SMIM13, MAGI2, KRT75, KCTD14, TXNDC16, BFSP2, AVEN, RBM38, RPA1, ELL2, GMDS, TRPM5, ESRRB, ANO10, COL26A1, CNIH3, TMEM132D, ERICH1, OSBPL9, CBFA2T3, NRG1, BICD2, MICU3, GNAO1, DGKB, GLRA1, SLC3A1, ZMAT4, MTOR, ATF7, ARHGEF26, PLPP4, ENOX2, IQCK, SNTG1, PALM2AKAP2, SVIL, PRPF18, SLA, AMBRA1, CFAP77, CA4, TRPC4, CD9, ADPGK, CAPRIN2, PPP1R13B, SPRED2, HMGA2, NF2, FRMD4A, FRMD6, TSHZ1, PITPNM2, FOXO3, VPS13D, SCFD2, SPAG16, STUM, CHCHD6, RAPGEF5, AFF3, UNC13C, EGLN3, CLSTN2, EXT2, DCAF5, ASB4, SEC14L5, HOXD3, RTN1, AGAP1, SNAP29, OR6V1, ATP8A2, SHROOM3, MEGF11, TP73, WDR1, LINGO1, CEP41, ACTA1, TMPRSS4, ETV5, TSPAN12, CNKSR3, EBPL, PRDM6, TNC, TXNRD2, HOXB3, VEPH1, TACR1, ODAD2, ALPL, ADGRD1, PIP4K2A, PDE9A, EPHA7, SKI, CDH22, BTBD1, TAF4B, CLDN11, STXBP6, SLC24A4, GLIS1, CPNE8, GPC3, DNAH9, RTL9, RGS5, ASS1, FNDC3B, HOXC4, SPOCK1, MSI2, ONECUT2, VANGL2, ECHS1, CADM1, JADE2, PSMA1, MSRA, GRK5, KMT2C, ST8SIA1, ADARB2, JADE1, PIGR, EBF3, ANXA4, HS3ST3B1, UTRN, ADHFE1, ART1, SLC9C2, DNMT3B, ICE2, TOGARAM2, RANBP10, SKAP1, SLC1A1, COL14A1, CCDC117, SLC6A18, CPA6, FOXP4, LIN52, WDR25, FUT8, BACE2, SYT6, ITPKC, SND1, PPFIBP2, MAB21L3, PHACTR3, RAB3D, SLC25A21, TLE4, PAPPA, RYR3, PLIN1, ACTN1, MAMLD1, MID1, ATXN1, TPRG1, GPAT3, HDAC4, TG, SNRPE, GPRIN2, ACSL6, CTIF, PDE7B, PIWIL4, GALNT2, CHIC1, WLS, PAX2, MTCL1, GPC4, NAV2, KCNIP3, CSNK1G1, CHST3, PPARGC1A, ERG, PIK3CB, AP2B1, L3MBTL4, KAT6B, RXRA, TIAM2, COL4A4, TFEB, GGA1, PTPRM, PLEKHA6, AFAP1, PCDH15, DPH6, AMPD3, GRAMD4, SPARCL1, MERTK, ASCC1, MAP7, HEG1, LEMD3, PRKG1, ABCG1, ZNF608, TOM1, ACOX3, PPP2R2C, LMTK2, PIEZO1, HOXC9, SCN8A, BCAS3, CMTR1, SEMA3D, NDRG1, PIWIL3, PPM1H, DACH1, KIRREL3, CGNL1, CDK14, SHROOM4, PREX1, WFIKKN1, ZNF423, C1QTNF8, COL19A1, AOPEP, SGPP2, SLC25A12, DOCK8, DNAH11, CACNA1C, ASPG, EEFSEC, GFOD1, RPS6KA2, RARA, RIT2, GRIN2B, SYT1, CNST, TRERF1, RORA, DNTT, PAX7, DRC1, C17orf67, GRIA1, CD99L2, PDE4D, TGFBR3, GSE1, OVOL2, SORCS2, IL17RD, CPQ, PTCH1, RGS6, PAX3, KDR, DNAH14, AFF2, AXIN1, ACSL3, PLXNA2, TTC3, SAP30BP, DIP2C, KCNQ5, SOBP, MYO18A, ME3, SUPT3H, CFAP61, ADCY5, RGS3, PRELID3A, ASRGL1, ZNF674, ASIC2, EPHA4, DOCK5, CAPN13, ALPK1, MPZL1, CD247, FRMD7, PHF2, METTL24, TGFBI, PALLD, LDB3, CUBN, CEP164, CACNA2D3, PRIMA1, ADAMTS17, ITGB5, KIF21B, SIX1, MCCC2, CFDP1, CACNB4, KLHL42, PCDH9, OPCML, DHRS12, HECTD2, ERC1, CLEC16A, HPCAL1, MIA2, EYA1, GZMK, NCALD, ARB2A, AAGAB, KATNIP, DMD, NRXN2, CDH23, CPVL, LRMDA, KIAA0586, ABTB2, URB1, ALK, CCDC88C, ITPK1, PHEX, DUSP22, DDR2, ARFGAP3, ANO2, SNX12, CPNE4, GLYATL1, RAB30, ARHGAP26, CACNA1G, SCUBE1, RXRG, PLBD2, SHISAL1, F13A1, DENND4A, TRIQK, BTBD9, MYT1, WNK2, MAD1L1, RTN4RL1, GALNT18, CHRM3
Column: pbio.3000221.s008.xlsx-Table_S2-Unnamed_2
Caption: genes associated with these terms over time (Fig 3E and S3 Data, gene list **S2 Table**)  List of genes associated with open chromatin regions at different time points during in vitro neural differentiation.During in vitro neural differentiation, ATAC-seq reveals that an increasing number of neural genes appear that are associated with open chromatin (as defined by proximity). By day 5 of differentiation, regions associated with 1,143 genes display increased accessibility by day 6 this increases to regions associated with 2,137 genes are open and by final day 8 regions associated with 4,001 genes are now more accessible.(XLSX)  Click here for additional data file

Genes (889): ACTN1, STOML1, PLD6, AP2A1, NOS1, RFLNB, ECM1, CDCA8, TIMP4, B3GLCT, HECTD2, TRIM44, GLYATL1, SYT6, HMX2, APBA1, RNF32, FADD, WDR18, ME3, ARSB, RTN4, FAM222A, CCBE1, TBC1D7, COL26A1, SLX9, NCKAP5, TRABD2B, KIF21B, FRRS1L, ASPG, CNIH3, SOCS1, FGF16, CELSR1, PRDM13, ZBTB18, INSRR, KRT13, KCNK16, PRPF18, TMEM45B, HOXC5, KLHL3, GPR68, PRDM1, ASPSCR1, PIP4K2A, DNLZ, PRIMA1, SCML1, PLCB4, ELMO1, NODAL, SCUBE2, CDK5RAP3, ANK2, VANGL2, TBC1D16, STAT1, CECR2, SMIM24, PCMTD2, GSG1, CAT, PPARGC1A, MXRA7, EBF2, WNT3A, MTUS1, HSD17B7, BFSP2, DZANK1, HOXB2, SMAD7, PCARE, SAPCD1, CBFA2T3, VGLL4, LMNB2, RASA3, CHST7, PRIM2, ST6GALNAC6, PLCH1, TSSC4, C1orf198, DKK3, NRP2, LRP2, HTRA3, CDT1, CSGALNACT1, CCDC33, RPA4, WFIKKN1, CITED4, FOXP4, RFNG, SHANK3, VWF, MYZAP, LYRM1, SDC2, IL1RAPL1, CSDC2, PHYKPL, TSHZ2, MROH8, PLXNA2, SLIT1, DSCAML1, CASZ1, STARD8, LRTM2, TTC7A, PAQR8, ZBTB16, FBLN7, LRIG3, ABTB2, COL17A1, NNMT, FAM107B, RGMA, HOXA4, SLC5A10, KLHDC8B, MANF, KDM8, HS3ST4, AKNA, DNAH9, ENOSF1, RFX2, WDR27, AHDC1, RPL26L1, WDR72, MEOX1, APEH, FTO, CYP2D7, DOK5, PVR, MOV10L1, BOC, GALNT2, TEAD1, KCNK9, UPB1, STAC, IP6K3, DDX31, R3HCC1, HOXA6, ENTREP1, BCR, SPATA2, CHRM5, SSUH2, NRIP3, SGPP2, NRXN2, IGSF3, LGALS3BP, MICAL3, CLNK, MATN4, ZFYVE21, BMF, OGG1, CDH4, NPPA, GPR3, TSPAN15, ADGRG1, GJA10, SLC35B1, ABCC1, C19orf25, NDST1, SOBP, TRPC7, LY6E, FOXC1, LHFPL2, MSX2, TMEM236, ZMIZ1, LIMS1, CMKLR1, DLK1, CRB2, SH3BP4, ADCY5, ABTB1, BEGAIN, PAX3, DCP2, CCDC85C, PRM3, ANKRD6, HNF1B, COL13A1, UVRAG, CLEC19A, NUAK2, ATE1, CDK15, FGFR2, BCL3, SLC1A7, CHI3L2, ALDH18A1, TEX38, MFAP3L, GINS2, ALK, MUC5B, TMT1A, MRAS, EFNB1, ONECUT2, REV1, MORC2, DNMT3B, PROM1, RAB11FIP4, NFIX, FOXE3, CMTR1, VAT1, KLHL29, THRA, PCTP, PTPRR, ELAC2, HUNK, BMI1, GRIK4, UNC5C, SSBP3, NFASC, MXRA8, TRIM62, PPP1R14C, ASS1, HOXB3, CALM2, CCDC88C, ZIC4, P2RY6, CDC42EP4, FAM194C, BCLAF3, RASL11B, SNORC, ANKFN1, KCNK10, SLCO3A1, STK17A, MUSTN1, KCNN3, SUPT4H1, CKAP4, DTNBP1, ZNF366, SHB, MEIS3, LRRC8C, EBF3, ENPP6, ARVCF, KCNK5, CNTFR, TLE1, GPSM1, SEC14L5, ZNF423, GAP43, LEPR, NARS2, MYH7, HOXC9, INKA2, ASAP2, CREG2, HOXB9, MYOM2, MRPS23, ITPR1, SIAH1, STON2, WDR11, PDGFB, MGAT5, FHAD1, FBLN1, FHL2, FRMD4A, RASGEF1C, PCDH19, ANGPT2, TNFSF4, CSMD1, GPR20, NTPCR, IMPG1, MAPRE3, GZMB, XYLB, ADAMTSL3, VSTM2L, COL27A1, ALKBH5, IGDCC3, GALNT17, HCN4, LRRC15, PIWIL1, KCTD15, SHQ1, ZNF512B, MYBPC3, CDRT4, CDH22, PINK1, TGM3, POMT2, TRAPPC10, QTRT2, FLRT1, OTULIN, PADI2, MGLL, NR4A3, TRIO, LRRFIP1, DTX4, CA4, RASEF, FBXO10, DENND4A, PLEKHG1, CARHSP1, FHDC1, NT5DC3, SLA, AIFM2, NFATC2, KCTD14, MT2A, FAM167A, SMAD6, ADNP2, NAT9, SYT2, TNR, MED15, SPAG16, KIF25, CACNA1A, LIN52, MSX1, PRDM12, GSE1, NRXN3, BCL2L14, CLDN14, KANK4, ATP2B2, NFATC1, NELL1, DNAI2, CHST13, CDK18, ERLIN2, GRK5, ISX, DLGAP4, GGA1, NBEAL2, TRAF3IP2, ANO1, EMID1, KLHDC7A, ACKR3, MED27, CRTAP, RLBP1, TMEM242, AGBL3, SNAP29, SCN2B, VSTM4, SLC13A3, CTDSPL, KY, FHIT, SHISAL1, DMRT3, HGFAC, CLMN, PLPP3, SRL, CC2D2B, PTPN14, ETV5, RAPGEF4, TTLL11, CYP26B1, GLI2, BCL2, CD247, MTIF3, PRKAG2, YPEL1, NR2F1, VWA7, RBFOX3, PDGFRB, IL26, GPC3, TSHZ1, APOL4, C12orf71, ADAM12, WIPI1, HRK, FAM171A2, DHX35, ASPNAT, SERPINA1, WDR82, NOL4L, TSPAN9, EPHB1, KIRREL2, SHLD1, CELF3, CACNA1S, ERI3, PHF12, WHRN, FOXN4, CRHR2, AUTS2, RAPGEF1, IL17RD, LAMA4, LHPP, OR51T1, SIPA1L3, NKAIN1, KLHDC4, JCAD, SH2B2, CPNE2, BCAR1, KCNMA1, SLC37A1, B3GALT5, TEDC1, ANKRD63, DCLK1, CEP295NL, PHF14, TESC, SLC4A5, MID1, ZHX2, IRAG1, ANOS1, SCML2, CAMK2A, ATXN7, SYCP2, AFAP1L2, ATOH8, LASP1, PALM2AKAP2, RAX, ZNRF3, RMND5A, DCDC2, KCNIP3, SPECC1, PRF1, C10orf105, BCAR3, DRC7, PRTG, LMCD1, CCDC183, CD9, NSMCE3, CDH6, OAZ3, SPACA3, NAT10, VTCN1, CREB5, INPP5A, HADH, NGB, INSM1, HTRA1, CHDH, GSG1L, RGS6, LAMB3, UGT1A6, AFF3, CLN8, PLXNA1, IGFBPL1, ZNF574, MTSS1, BPIFB3, CTTN, FHOD3, EML1, SPEG, C1QTNF8, BIN1, RREB1, LOC728392, KIAA0930, COL2A1, ZCCHC24, ST8SIA2, CYB5B, LRP5, GFY, DEPTOR, LLGL1, NAV3, CDKN1C, SUV39H1, TMX4, SPECC1L, ABCA4, RUVBL1, KRT75, ADI1, KAZN, MTMR2, RNF220, PIMREG, CLEC16A, IMPA2, CSNK2A3, SPMIP5, RIN2, CTNNBL1, CLK3, MAGOH, PMFBP1, GPR137B, YKT6, FBXW4, GPC4, GALNT14, ZNF831, RFTN2, NOL4, HSPA4, FBXL14, SPPL2B, FGF6, MAP1LC3C, TMEM8B, NNAT, KSR1, CHN2, CHST15, RASD1, ADRA1B, C11orf58, HAPLN3, SGSM1, CHLSN, ARK2C, CAMKV, LANCL2, ALPL, KCNIP2, PTPRG, BICD2, DIP2B, PLEKHA6, NPAS3, CELA1, ENC1, SEMA4C, PGS1, CHST3, PPCDC, PGF, PLEKHA7, ETNPPL, IGSF9, LAMB1, GADD45A, SNX29, ATP2B4, SYN3, CFAP92, PXDN, MYCBPAP, CFAP54, LRP8, PLPPR1, HEG1, ARHGEF16, CBR4, CHD7, PLEKHG3, ACSBG1, NRG2, AP3D1, GATB, SV2C, FXN, UBE3B, HPS1, CSF2RB, FREY1, LAMC2, ADAR, PPIB, MYO18A, DPEP1, PDIA5, RAMP1, ERG28, SPINT2, RGS3, ERGIC1, SFRP1, CTIF, MRTFA, GRHL3, BARHL1, GALNT18, OVOL2, ELOA2, OLFML2B, TAFA5, LRTM1, TCP11, CAMTA1, TFF3, PDLIM4, PIWIL4, HMGB4, TANC1, HOXD8, SULF1, TUBGCP3, NOD1, CBX7, SLC39A11, PLVAP, CD34, WWOX, SPRED2, PARD3B, COX19, PXK, MAGEL2, TMCO4, TBX5, LDHAL6B, MTNAP1, DMRTB1, LRRN2, FAM110D, SH3PXD2A, SLC35F3, SOX13, PSAPL1, RARS1, CAPN13, CPA4, GPR162, LTBP2, ITGA11, ST3GAL4, WNT5A, MTCL1, MUC6, NTRK2, SLC18A1, ORMDL3, CCDC92, THBS1, COBL, SLC6A12, ANKRD40, TRIM9, GRHL2, MAP6, CACNG4, SPSB4, PHLDB1, ARHGAP40, PAX5, HOXC8, SFMBT2, SHANK2, GRIN2B, ATP9A, SMLR1, LSP1, TMOD3, TENM2, VAV2, PLXNC1, LTBP4, DAB2IP, KCNK7, APBA2, SLC38A7, RPH3AL, SLC51B, COTL1, STUM, PPP2R2C, ERC1, HOXC4, PHACTR3, MCF2L, MFNG, HOXD3, PKNOX2, GASK1A, DPYSL2, CX3CL1, CCDC167, GYPC, ZNF598, PLEKHB1, NFIC, ZNF608, MSI2, CNGA3, MYO15B, TMEM260, LMAN1, LYPD6B, ZSCAN26, SLC8A1, AQP1, MEST, COL23A1, NHS, ABCA1, TFAP2E, SNTG1, PREX1, CUEDC1, COL4A6, KIF26B, NAV2, COL11A2, SHROOM4, CYB5R2, MRM2, CDH5, FIGN, FYN, ALX4, EGR3, TPO, KATNIP, SUSD6, SERTAD2, KLHL35, SDK2, ADAMTS17, MGST2, GREB1L, MYBPH, ODAD1, METRN, COLEC11, MAP2, WDR25, FGD4, STK32C, CTCFL, NTM, P2RX3, TSHZ3, DPM2, ZIC5, EVL, VGLL2, WNT2B, DRD2, TWIST2, GFI1, DPYSL4, GLI3, RIC8B, EVA1B, CYB561D2, CACNB4, USH1C, ANKS4B, KIAA2012, DMRT1, PDE9A, IRF2BPL, ZSWIM6, STX8, TMEM72, MYO18B, CERCAM, CMTM6, FER, CHMP6, STRADB, LRFN2, INAFM2, ZFHX3, IGFBP2, PPP1R16B, CAPN8, TACC1, TMEM165, HMCN1, ROR2, SPRED1, SCUBE1, KMT2E, SOX1, GBX2, ZCCHC2, PIPOX, ANKRD55, PELI2, TMEM132E, SLC16A8, TBKBP1, FRMD7, MRO, AFF2, KIDINS220, KDM4C, MIIP, MECOM, PTTG2, LMX1B, TPST1, PAX7, PYGO1, TTLL3, COMMD9, ZNF280B, TUBA4B, SELENON, CSRP1, GEMIN8, TRAF3, SNX11, FOXN1, KCNJ10, CADPS, CORO2B, NECTIN1, SDC3, GFRA3, LMF1, YTHDC1, GDPD5, PAX2, WNT7A, NRP1, DRC11, BHLHA9, MYH14, CD6, ALPK1, MAPKAPK3, PKP2
Column: pbio.3000221.s022.xlsx-Figure_5D-Nearest_PromoterID
Caption: the NMP-L state [98], were found in control conditions (Fig 5A and 5B and **S8 Data**)  Numerical data for: Fig 5A and 5B footprint data; Fig 5C, 5D, and 5D’ GO term data.(XLSX)  Click here for additional data file

Paper: PMC9746999 (part 4 of 4)
